Gene lists read by software from the paper's tables and supplementary files (Rummagene). Names were converted to human gene symbols, whatever the organism studied; row order is not kept.

Genes (10): F5, ATP5PF, F10, F2, F8, F12, F7, F3, F9, F11
Column: 41598_2025_Article_22545.nxml-Table_5-Function_No; 41598_2025_Article_22545.nxml-Table_6-Function

Paper: PMC12589590
